Paper: PMC11167151 (part 2 of 3)
Gene lists read by software from the paper's tables and supplementary files (Rummagene). Names were converted to human gene symbols, whatever the organism studied; row order is not kept.

Column: MCO2-5-e588-s001.xlsx-S3-MaS_related_GF-DEGs-Table_S3_Differentially_expressed_genes_associated_with_macrosteatosis_related_graft_failure
Genes (1047): A1CF, AADAT, ABCA13, ABCA6, ABCA9, ABCB11, ABCC2, ABCC6, ABCG5, ABCG8, ABHD15, ACADL, ACADSB, ACAT2, ACOT11, ACOT13, ACOX2, ACSF2, ACSL5, ACSM2A, ACSM3, ACSM5, ACSS2, ACSS3, ACTR6, ACVR1, ACVR2B, ACY3, ACYP1, ADAM11, ADAM9, ADAMTS7, ADCK1, ADGRA3, ADGRG3, ADGRL1, ADH1C, ADH6, ADORA2A, ADPRM, ADRA1A, AEBP1, AEBP2, AFAP1L1, AFDN, AFF1, AFP, AGAP4, AGMO, AHNAK, AIG1, AK3, AKAP9, AKR1A1, AKR1B10, AKR1C8, AKR1E2, AKR7A3, ALAS1, ALDH5A1, ALDH7A1, ALDH9A1, ALDOC, ALKBH6, ALOX5AP, AMN1, ANGEL1, ANGPT4, ANGPTL2, ANKRD27, ANKRD28, ANO1, ANXA1, ANXA5, AP1S2, ARG1, ARHGAP31, ARHGAP32, ARHGDIB, ARHGEF3, ARID3C, ARID5A, ARID5B, ARL14, ARL2BP, ARL4A, ARMC5, ARMCX3, ARMCX4, ARPC5L, ARSL, ART4, ASAH1, ASNS, ASPDH, ATF3, ATP13A3, ATP7A, ATP7B, AUTS2, B3GNT5, BACE1, BATF, BCAT1, BCDIN3D, BCKDHB, BCL11B, BCL2L10, BCL2L2-PABPN1, BCL6B, BCO1, BCO2, BDH1, BEND3, BEX5, BHMT, BHMT2, BLOC1S2, BMPER, BOLA2, BOLA2B, BPHL, BRWD1, BSN, BTBD19, BTF3L4, BTRC, BYSL, C11orf52, C12orf60, C12orf75, C1QTNF2, C1RL, C2CD5, C2orf42, C6, CA5B, CAB39L, CABYR, CACNA1H, CALHM2, CAMLG, CANX, CAPN5, CARF, CARS2, CASP7, CAT, CBFB, CBR3, CCDC110, CCDC126, CCDC137, CCDC15, CCDC152, CCDC181, CCL16, CCL2, CCL20, CCND3, CD2, CD24, CD300E, CD58, CD8A, CD93, CDC50B, CDH11, CDHR3, CDNF, CEBPG, CECR2, CEP192, CEP57, CFAP36, CFAP68, CGN, CGREF1, CHAC1, CHD3, CHD6, CHN1, CIMIP2A, CLDN14, CLDN3, CLDND1, CLEC2B, CLHC1, CLPB, CLSPN, CLSTN1, CMBL, CNGA1, CNNM1, COBLL1, COG5, COL14A1, COL9A3, COMT, COPS2, CORO7-PAM16, COX11, COX14, COX6A2, CPT1B, CRLF1, CRY2, CRYAA, CRYL1, CSNK1G1, CSRNP1, CTHRC1, CTSC, CTSO, CTSW, CTTNBP2NL, CXCL1, CXCR6, CYCS, CYP21A2, CYP27A1, CYP2C8, CYP2C9, CYP2D6, CYP3A5, CYP4A11, CYP4F12, CYP4F2, CYP7B1, CYP8B1, CYTIP, CYYR1, DAAM2, DAO, DBH, DCDC1, DCST1, DDC, DDIT3, DDX43, DECR1, DEK, DENND10, DGCR6L, DGUOK, DHFR, DHTKD1, DHX34, DIRAS3, DIS3L, DLEC1, DMBT1, DMGDH, DMXL2, DNAAF19, DNAH5, DNAJB11, DNAJC6, DOC2B, DOK1, DPY19L3, DPYD, DPYS, DRC2, DSC2, DUOX2, DUS4L-BCAP29, DUSP8, EBF3, ECH1, ECHDC3, ECHS1, ECI2, ECM2, EDIL3, EFCAB14, EFEMP1, EFNB2, EHHADH, EIF4E, EIF5, ELOVL6, EMC9, ENO2, ENPP1, ENTPD5, ENTPD8, ENTR1, EPHX2, EPM2AIP1, EPRS1, ERG, ERG28, ERRFI1, ESAM, ESF1, ESM1, ETFB, ETNK2, ETS1, ETV4, EVPLL, EXOC3L4, EXOSC6, EYA2, F10, F5, FABP1, FABP5, FADS2, FAHD2A, FAM111A, FAM177B, FAM3C, FAM43A, FAM43B, FAM50A, FAM76B, FAM78B, FAXDC2, FBXL7, FBXO17, FBXO45, FCGR2A, FDFT1, FEM1C, FETUB, FGF10, FGF2, FGF21, FHL2, FKBP1A, FKBP9, FLAD1, FMO3, FMR1, FOXK2, FOXRED1, FPR1, FPR3, FRAT2, FRMD4B, FRS3, FSIP1, FSTL3, FUOM, FUT1, FYB2, G0S2, GAB1, GALE, GALK1, GAMT, GAN, GANC, GAR1, GARNL3, GASK1B, GBA3, GBP3, GBP7, GCH1, GCK, GCOM1, GDF15, GDI1, GDPD4, GJC1, GK, GLI1, GLOD5, GLP2R, GLYAT, GLYCTK, GMFB, GMPPB, GNE, GNG10, GNG11, GNGT2, GNMT, GOLGA6A, GOLGA6L4, GOLGA8A, GOLGA8M, GOLGA8O, GOLGA8Q, GPC4, GPD1, GPLD1, GPR143, GPR162, GPR171, GPR183, GPR4, GPR55, GPR75, GPT, GRAMD1C, GRHPR, GRID1, GRTP1, GSAP, GSKIP, GSTK1, GSTM4, GSTO1, GSTZ1, GTF2A2, GTF2IRD1, GUCA1B, GYS2, GZMK, H2AC25, H3-7, HAAO, HACD4, HAGH, HAO2, HCN2, HDAC4, HDGFL3, HEATR5B, HECTD1, HELZ, HEMK1, HES1, HGSNAT, HIF1A, HJV, HMGN5, HNF4A, HNRNPA1L2, HNRNPF, HNRNPH3, HOGA1, HOMER1, HOXB2, HRG, HRH2, HSD17B11, HSD17B13, HSD17B8, HSD3B2, HSPA13, HSPA5, HSPA6, HSPB7, HYOU1, ICAM1, ICAM4, IDNK, IER3, IER5L, IFFO2, IFI16, IFNGR1, IFRD1, IFT20, IFT43, IFT88, IGFBP2, IGSF8, IGSF9, IL18BP, IL1RAP, IL22RA1, IL33, IL3RA, IL6R, IMMP2L, IMPA1, INHBE, INO80E, INTS6, INTU, IP6K1, IRAK1BP1, ITGB1BP1, ITK, ITPRID2, IYD, JAK1, JAKMIP2, KBTBD6, KCNA3, KCNC3, KCNJ5, KCTD12, KCTD18, KCTD3, KDM2A, KDM6B, KIAA1191, KIAA1328, KIAA1549L, KIF12, KIF13A, KIF20B, KIF5B, KIF5C, KIFAP3, KIFC3, KLC4, KLHDC1, KLHDC9, KLHL29, KLHL4, KLHL41, KLKB1, KNG1, KNL1, KREMEN1, KRIT1, LACC1, LAIR1, LARP6, LAYN, LCAT, LCMT2, LCN12, LDHD, LEF1, LEMD2, LEPROTL1, LHX4, LIMD1, LIPT2, LMO2, LOC102724652, LOC128125822, LOXL4, LPA, LPIN3, LPP, LRBA, LRRK2, LRRN4CL, LSAMP, LTA, LTV1, LY6E, LY96, LYL1, LYNX1, LYNX1-SLURP2, LYPD1, LYRM9, LYZ, MACROD1, MACROH2A2, MAFK, MAGI1, MAN2A1, MANF, MAOB, MAP1LC3B, MAP1LC3B2, MAPT, MARK2, MARK4, MARS1, MARVELD3, MAST2, MATCAP2, MBL2, MBTD1, MCF2, MCTP1, MDN1, ME1, MED29, MED7, MED9, MET, METTL1, METTL2B, MFSD2A, MGME1, MGMT, MICA, MICAL3, MICB, MIPEP, MLLT1, MLXIP, MMAB, MMP16, MMP24, MMUT, MNDA, MORF4L2, MOV10L1, MPDZ, MPHOSPH9, MPND, MPST, MRAP2, MREG, MRM2, MRNIP, MSC, MSMO1, MSN, MT1X, MTDH, MTFP1, MTHFD2, MTHFD2L, MTM1, MTR, MUC13, MUC4, MYCL, MYCT1, MYEOV, MYO15A, MYO16, MYO1B, MYO9A, MYSM1, NAALADL2, NARS1, NAT1, NBPF12, NCDN, NDNF, NDRG2, NDUFAF4, NECAB1, NETO2, NFYC, NHLRC3, NINL, NIPAL1, NOL3, NOS1AP, NOTUM, NPIPA5, NPNT, NPR3, NR1I2, NR1I3, NRBP2, NRIP1, NSG1, NTS, OCEL1, ODC1, OR51E1, ORC2, OSGIN2, OTC, OXCT2, P2RX3, P2RX6, P2RY2, PACC1, PACSIN2, PAIP1, PALD1, PALM, PAPPA2, PBLD, PCCB, PCDH17, PCDHGA8, PCGF1, PCOLCE, PCYT2, PDE4A, PDE9A, PDGFA, PDLIM2, PDLIM3, PDLIM5, PDP2, PEAR1, PECAM1, PECR, PEMT, PEPD, PER1, PER3, PEX14, PEX5, PFDN2, PFKFB1, PFKP, PGAP4, PGLYRP2, PHC2, PHF20L1, PHF8, PHLPP1, PIEZO2, PIGH, PIM3, PIP4K2A, PIPOX, PKLR, PKN2, PKN3, PKP2, PLA2G4C, PLBD1, PLEKHA5, PLEKHB2, PLIN2, PLOD2, PLOD3, PLPP7, PLS3, PLSCR3, PMEL, PNMA1, POGZ, POLD3, POLR1H, PON1, PPIL3, PPP1R15A, PPP1R1C, PRKCE, PRNP, PRODH2, PRR4, PRSS3, PRXL2A, PSTK, PTCD2, PTGDR, PTGR2, PTPRD, PUM3, PUS10, PYGL, PYY, QPCT, QPCTL, RAB31, RAB37, RAB7A, RAD9B, RAN, RANBP10, RAP1A, RAP1GDS1, RBL2, RBM41, RBM43, RBMX2, RBP4, RBP5, RBPJ, RDH16, REELD1, REEP6, RELT, REXO4, RFLNB, RFPL4A, RFTN1, RGP1, RGPD1, RGS10, RGS12, RGS9, RHCE, RHOB, RNF4, RNF41, RNPEP, ROBO1, ROM1, RPF2, RPGRIP1, RPIA, RPRD2, RRAD, RRAS2, RRP12, RRP9, RRS1, RTKN, RUNDC3B, S100A4, S100A8, S100A9, SACK1C, SAMD14, SARDH, SAT2, SAXO2, SAXO4, SC5D, SCGB2B2, SCN9A, SCP2, SCRN2, SCYL3, SELENBP1, SELENOP, SELENOS, SELP, SEMA3F, SEMA4G, SENP8, SERF1B, SERGEF, SERPINA11, SERPINA6, SERPINC1, SERPIND1, SERTAD3, SERTM2, SFXN2, SH2D1B, SH2D6, SH3BP5, SHPRH, SKIDA1, SLAMF8, SLC10A1, SLC12A1, SLC16A6, SLC22A1, SLC22A11, SLC22A7, SLC24A4, SLC25A1, SLC25A18, SLC25A24, SLC27A5, SLC34A1, SLC37A4, SLC38A3, SLC39A11, SLC39A5, SLC39A9, SLC3A2, SLC48A1, SLC4A10, SLC4A11, SLC4A2, SLC7A11, SLC7A6, SLCO2B1, SLCO3A1, SLCO4C1, SLITRK6, SMIM10L2B, SMIM14, SMIM19, SMTNL1, SNAI2, SOD1, SORBS3, SORCS2, SORD, SOWAHA, SOX4, SOX6, SP1, SPATA6, SPATC1L, SPIN1, SPINK1, SPON1, SPOUT1, SPP1, SPRED3, SPRING1, SPRTN, SPRYD4, SPTBN5, SPTLC3, SPX, SRD5A1, SRF, SRGAP3, SRGN, SRP19, SRXN1, ST6GALNAC2, ST7L, STARD3NL, STC1, STING1, STPG3, STX1B, SUCNR1, SUGCT, SULT1A1, SULT2A1, SULT4A1, SV2B, SYBU, SYNM, SYNPO2, SYS1, SYT11, TADA1, TAF12, TAF13, TAF15, TARS2, TAS2R4, TAT, TBC1D2B, TBX1, TCEA3, TCEAL2, TCEAL7, TCEAL9, TCF3, TDO2, TEAD4, TECR, TEKT3, TEKT5, TES, TF, TGFB2, TGFB3, TGIF2-RAB5IF, TGOLN2, THRSP, TIAM1, TIGAR, TIMM9, TLCD3A, TLE2, TLR4, TM2D3, TM7SF2, TMA16, TMEM116, TMEM132A, TMEM138, TMEM141, TMEM150C, TMEM156, TMEM171, TMEM178A, TMEM25, TMEM272, TMEM273, TMEM33, TMEM37, TMEM82, TMSB4X, TNFRSF12A, TNFRSF18, TNFRSF8, TNNI1, TNRC6A, TNS2, TNXB, TOB1, TOM1L1, TP53RK, TP53TG5, TPBGL, TPCN1, TPPP2, TRANK1, TRAPPC9, TRIM10, TRIM52, TRIQK, TSC1, TSKU, TST, TSTD1, TTBK1, TTC19, TTC36, TUBB6, TUBGCP3, TULP3, TXLNB, UACA, UBE3A, UCHL1, UGT1A9, ULBP2, UMAD1, UNC13B, UPB1, URB1, UROC1, USH2A, UTP3, UTS2, VEGFC, VHL, VLDLR, VPS37C, VWA8, WARS1, WDPCP, WDR26, WDR54, WFDC2, WHR1, WIPF2, WNT11, WNT4, XIAP, XKR9, XPOT, XXYLT1, YDJC, YIPF6, YTHDC1, YWHAG, ZC3H12B, ZC4H2, ZFP69B, ZFP92, ZG16, ZMYND12, ZNF146, ZNF160, ZNF250, ZNF275, ZNF277, ZNF33A, ZNF341, ZNF345, ZNF385D, ZNF396, ZNF397, ZNF483, ZNF561, ZNF575, ZNF593, ZNF625, ZNF71, ZNF718, ZNF784, ZNF821, ZNG1C, ZNHIT1, ZSCAN9, ZZZ3

Column: MCO2-5-e588-s001.xlsx-S3-MaS_related_GF-DEGs-Unnamed_9
Genes (1047): A1CF, AADAT, ABCA13, ABCA6, ABCA9, ABCB11, ABCC2, ABCC6, ABCG5, ABCG8, ABHD15, ACADL, ACADSB, ACAT2, ACOT11, ACOT13, ACOX2, ACSF2, ACSL5, ACSM2A, ACSM3, ACSM5, ACSS2, ACSS3, ACTR6, ACVR1, ACVR2B, ACY3, ACYP1, ADAM11, ADAM9, ADAMTS7, ADCK1, ADGRA3, ADGRG3, ADGRL1, ADH1C, ADH6, ADORA2A, ADPRM, ADRA1A, AEBP1, AEBP2, AFAP1L1, AFDN, AFF1, AFP, AGAP4, AGMO, AHNAK, AIG1, AK3, AKAP9, AKR1A1, AKR1B10, AKR1C8, AKR1E2, AKR7A3, ALAS1, ALDH5A1, ALDH7A1, ALDH9A1, ALDOC, ALKBH6, ALOX5AP, AMN1, ANGEL1, ANGPT4, ANGPTL2, ANKRD27, ANKRD28, ANO1, ANXA1, ANXA5, AP1S2, ARG1, ARHGAP31, ARHGAP32, ARHGDIB, ARHGEF3, ARID3C, ARID5A, ARID5B, ARL14, ARL2BP, ARL4A, ARMC5, ARMCX3, ARMCX4, ARPC5L, ARSL, ART4, ASAH1, ASNS, ASPDH, ATF3, ATP13A3, ATP7A, ATP7B, AUTS2, B3GNT5, BACE1, BATF, BCAT1, BCDIN3D, BCKDHB, BCL11B, BCL2L10, BCL2L2-PABPN1, BCL6B, BCO1, BCO2, BDH1, BEND3, BEX5, BHMT, BHMT2, BLOC1S2, BMPER, BOLA2, BOLA2B, BPHL, BRWD1, BSN, BTBD19, BTF3L4, BTRC, BYSL, C11orf52, C12orf60, C12orf75, C1QTNF2, C1RL, C2CD5, C2orf42, C6, CA5B, CAB39L, CABYR, CACNA1H, CALHM2, CAMLG, CANX, CAPN5, CARF, CARS2, CASP7, CAT, CBFB, CBR3, CCDC110, CCDC126, CCDC137, CCDC15, CCDC152, CCDC181, CCL16, CCL2, CCL20, CCND3, CD2, CD24, CD300E, CD58, CD8A, CD93, CDC50B, CDH11, CDHR3, CDNF, CEBPG, CECR2, CEP192, CEP57, CFAP36, CFAP68, CGN, CGREF1, CHAC1, CHD3, CHD6, CHN1, CIMIP2A, CLDN14, CLDN3, CLDND1, CLEC2B, CLHC1, CLPB, CLSPN, CLSTN1, CMBL, CNGA1, CNNM1, COBLL1, COG5, COL14A1, COL9A3, COMT, COPS2, CORO7-PAM16, COX11, COX14, COX6A2, CPT1B, CRLF1, CRY2, CRYAA, CRYL1, CSNK1G1, CSRNP1, CTHRC1, CTSC, CTSO, CTSW, CTTNBP2NL, CXCL1, CXCR6, CYCS, CYP21A2, CYP27A1, CYP2C8, CYP2C9, CYP2D6, CYP3A5, CYP4A11, CYP4F12, CYP4F2, CYP7B1, CYP8B1, CYTIP, CYYR1, DAAM2, DAO, DBH, DCDC1, DCST1, DDC, DDIT3, DDX43, DECR1, DEK, DENND10, DGCR6L, DGUOK, DHFR, DHTKD1, DHX34, DIRAS3, DIS3L, DLEC1, DMBT1, DMGDH, DMXL2, DNAAF19, DNAH5, DNAJB11, DNAJC6, DOC2B, DOK1, DPY19L3, DPYD, DPYS, DRC2, DSC2, DUOX2, DUS4L-BCAP29, DUSP8, EBF3, ECH1, ECHDC3, ECHS1, ECI2, ECM2, EDIL3, EFCAB14, EFEMP1, EFNB2, EHHADH, EIF4E, EIF5, ELOVL6, EMC9, ENO2, ENPP1, ENTPD5, ENTPD8, ENTR1, EPHX2, EPM2AIP1, EPRS1, ERG, ERG28, ERRFI1, ESAM, ESF1, ESM1, ETFB, ETNK2, ETS1, ETV4, EVPLL, EXOC3L4, EXOSC6, EYA2, F10, F5, FABP1, FABP5, FADS2, FAHD2A, FAM111A, FAM177B, FAM3C, FAM43A, FAM43B, FAM50A, FAM76B, FAM78B, FAXDC2, FBXL7, FBXO17, FBXO45, FCGR2A, FDFT1, FEM1C, FETUB, FGF10, FGF2, FGF21, FHL2, FKBP1A, FKBP9, FLAD1, FMO3, FMR1, FOXK2, FOXRED1, FPR1, FPR3, FRAT2, FRMD4B, FRS3, FSIP1, FSTL3, FUOM, FUT1, FYB2, G0S2, GAB1, GALE, GALK1, GAMT, GAN, GANC, GAR1, GARNL3, GASK1B, GBA3, GBP3, GBP7, GCH1, GCK, GCOM1, GDF15, GDI1, GDPD4, GJC1, GK, GLI1, GLOD5, GLP2R, GLYAT, GLYCTK, GMFB, GMPPB, GNE, GNG10, GNG11, GNGT2, GNMT, GOLGA6A, GOLGA6L4, GOLGA8A, GOLGA8M, GOLGA8O, GOLGA8Q, GPC4, GPD1, GPLD1, GPR143, GPR162, GPR171, GPR183, GPR4, GPR55, GPR75, GPT, GRAMD1C, GRHPR, GRID1, GRTP1, GSAP, GSKIP, GSTK1, GSTM4, GSTO1, GSTZ1, GTF2A2, GTF2IRD1, GUCA1B, GYS2, GZMK, H2AC25, H3-7, HAAO, HACD4, HAGH, HAO2, HCN2, HDAC4, HDGFL3, HEATR5B, HECTD1, HELZ, HEMK1, HES1, HGSNAT, HIF1A, HJV, HMGN5, HNF4A, HNRNPA1L2, HNRNPF, HNRNPH3, HOGA1, HOMER1, HOXB2, HRG, HRH2, HSD17B11, HSD17B13, HSD17B8, HSD3B2, HSPA13, HSPA5, HSPA6, HSPB7, HYOU1, ICAM1, ICAM4, IDNK, IER3, IER5L, IFFO2, IFI16, IFNGR1, IFRD1, IFT20, IFT43, IFT88, IGFBP2, IGSF8, IGSF9, IL18BP, IL1RAP, IL22RA1, IL33, IL3RA, IL6R, IMMP2L, IMPA1, INHBE, INO80E, INTS6, INTU, IP6K1, IRAK1BP1, ITGB1BP1, ITK, ITPRID2, IYD, JAK1, JAKMIP2, KBTBD6, KCNA3, KCNC3, KCNJ5, KCTD12, KCTD18, KCTD3, KDM2A, KDM6B, KIAA1191, KIAA1328, KIAA1549L, KIF12, KIF13A, KIF20B, KIF5B, KIF5C, KIFAP3, KIFC3, KLC4, KLHDC1, KLHDC9, KLHL23, KLHL29, KLHL4, KLHL41, KLKB1, KNG1, KNL1, KREMEN1, KRIT1, LACC1, LAIR1, LARP6, LAYN, LCAT, LCMT2, LCN12, LDHD, LEF1, LEMD2, LEPROTL1, LHX4, LIMD1, LIPT2, LMO2, LOC102724652, LOXL4, LPA, LPIN3, LPP, LRBA, LRRK2, LRRN4CL, LSAMP, LTA, LTV1, LY6E, LY96, LYL1, LYNX1, LYNX1-SLURP2, LYPD1, LYRM9, LYZ, MACROD1, MACROH2A2, MAFK, MAGI1, MAN2A1, MANF, MAOB, MAP1LC3B, MAP1LC3B2, MAPT, MARK2, MARK4, MARS1, MARVELD3, MAST2, MATCAP2, MBL2, MBTD1, MCF2, MCTP1, MDN1, ME1, MED29, MED7, MED9, MET, METTL1, METTL2B, MFSD2A, MGME1, MGMT, MICA, MICAL3, MICB, MIPEP, MLLT1, MLXIP, MMAB, MMP16, MMP24, MMUT, MNDA, MORF4L2, MOV10L1, MPDZ, MPHOSPH9, MPND, MPST, MRAP2, MREG, MRM2, MRNIP, MSC, MSMO1, MSN, MT1X, MTDH, MTFP1, MTHFD2, MTHFD2L, MTM1, MTR, MUC13, MUC4, MYCL, MYCT1, MYEOV, MYO15A, MYO16, MYO1B, MYO9A, MYSM1, NAALADL2, NARS1, NAT1, NBPF12, NCDN, NCOR2, NDNF, NDRG2, NDUFAF4, NECAB1, NETO2, NFYC, NHLRC3, NINL, NIPAL1, NOL3, NOS1AP, NOTUM, NPIPA5, NPNT, NPR3, NR1I2, NR1I3, NRBP2, NRIP1, NSG1, NTS, OCEL1, ODC1, OR51E1, ORC2, OSGIN2, OTC, OXCT2, P2RX3, P2RX6, P2RY2, PACC1, PACSIN2, PAIP1, PALD1, PALM, PAPPA2, PBLD, PCCB, PCDH17, PCDHGA8, PCGF1, PCOLCE, PCYT2, PDE4A, PDE9A, PDGFA, PDLIM2, PDLIM3, PDLIM5, PDP2, PEAR1, PECAM1, PECR, PEMT, PEPD, PER1, PER3, PEX14, PEX5, PFDN2, PFKFB1, PFKP, PGAP4, PGLYRP2, PHC2, PHF20L1, PHF8, PHLPP1, PIEZO2, PIGH, PIM3, PIP4K2A, PIPOX, PKLR, PKN2, PKN3, PKP2, PLA2G4C, PLBD1, PLEKHA5, PLEKHB2, PLIN2, PLOD2, PLOD3, PLPP7, PLS3, PLSCR3, PMEL, PNMA1, POGZ, POLD3, POLR1H, PON1, PPIL3, PPP1R15A, PPP1R1C, PRKCE, PRNP, PRODH2, PRR4, PRSS3, PRXL2A, PSTK, PTCD2, PTGDR, PTGR2, PTPRD, PUM3, PUS10, PYGL, PYY, QPCT, QPCTL, RAB31, RAB37, RAB7A, RAD9B, RAN, RANBP10, RAP1A, RAP1GDS1, RBL2, RBM41, RBM43, RBMX2, RBP4, RBP5, RBPJ, RDH16, REELD1, REEP6, RELT, REXO4, RFLNB, RFPL4A, RFTN1, RGP1, RGPD1, RGS10, RGS12, RGS9, RHCE, RHOB, RNF4, RNF41, RNPEP, ROBO1, ROM1, RPF2, RPGRIP1, RPIA, RPRD2, RRAD, RRAS2, RRP12, RRP9, RRS1, RTKN, RUNDC3B, S100A4, S100A8, S100A9, SACK1C, SAMD14, SARDH, SAT2, SAXO2, SAXO4, SC5D, SCGB2B2, SCN9A, SCP2, SCRN2, SCYL3, SELENBP1, SELENOP, SELENOS, SELP, SEMA3F, SEMA4G, SENP8, SERF1B, SERGEF, SERPINA11, SERPINA6, SERPINC1, SERPIND1, SERTAD3, SERTM2, SFXN2, SH2D1B, SH2D6, SH3BP5, SHPRH, SKIDA1, SLAMF8, SLC10A1, SLC12A1, SLC16A6, SLC22A1, SLC22A11, SLC22A7, SLC24A4, SLC25A1, SLC25A18, SLC25A24, SLC27A5, SLC34A1, SLC37A4, SLC38A3, SLC39A11, SLC39A5, SLC39A9, SLC3A2, SLC48A1, SLC4A10, SLC4A11, SLC4A2, SLC7A11, SLC7A6, SLCO2B1, SLCO3A1, SLCO4C1, SLITRK6, SMIM10L2B, SMIM14, SMIM19, SMTNL1, SNAI2, SOD1, SORBS3, SORCS2, SORD, SOWAHA, SOX4, SOX6, SP1, SPATA6, SPATC1L, SPIN1, SPINK1, SPON1, SPOUT1, SPP1, SPRED3, SPRING1, SPRTN, SPRYD4, SPTBN5, SPTLC3, SPX, SRD5A1, SRF, SRGAP3, SRGN, SRP19, SRXN1, ST6GALNAC2, ST7L, STARD3NL, STC1, STING1, STPG3, STX1B, SUCNR1, SUGCT, SULT1A1, SULT2A1, SULT4A1, SV2B, SYBU, SYNM, SYNPO2, SYS1, SYT11, TADA1, TAF12, TAF13, TAF15, TARS2, TAS2R4, TAT, TBC1D2B, TBX1, TCEA3, TCEAL2, TCEAL7, TCEAL9, TCF3, TDO2, TEAD4, TECR, TEKT3, TEKT5, TES, TF, TGFB2, TGFB3, TGIF2-RAB5IF, TGOLN2, THRSP, TIAM1, TIGAR, TIMM9, TLCD3A, TLE2, TLR4, TM2D3, TM7SF2, TMA16, TMEM116, TMEM132A, TMEM138, TMEM141, TMEM150C, TMEM156, TMEM171, TMEM178A, TMEM25, TMEM272, TMEM273, TMEM33, TMEM37, TMEM82, TMSB4X, TNFRSF12A, TNFRSF18, TNFRSF8, TNNI1, TNRC6A, TNS2, TNXB, TOB1, TOM1L1, TP53RK, TP53TG5, TPBGL, TPCN1, TPPP2, TRANK1, TRAPPC9, TRIM10, TRIM52, TRIQK, TSC1, TSKU, TST, TSTD1, TTBK1, TTC19, TTC36, TUBB6, TUBGCP3, TULP3, TXLNB, UACA, UBE3A, UCHL1, UGT1A9, ULBP2, UMAD1, UNC13B, UPB1, URB1, UROC1, USH2A, UTP3, UTS2, VEGFC, VHL, VLDLR, VPS37C, VWA8, WARS1, WDPCP, WDR26, WDR54, WFDC2, WHR1, WIPF2, WNT11, WNT4, XIAP, XKR9, XPOT, XXYLT1, YDJC, YIPF6, YTHDC1, YWHAG, ZC3H12B, ZC4H2, ZFP69B, ZFP92, ZG16, ZMYND12, ZNF146, ZNF160, ZNF250, ZNF275, ZNF277, ZNF33A, ZNF341, ZNF345, ZNF385D, ZNF396, ZNF397, ZNF483, ZNF561, ZNF575, ZNF593, ZNF625, ZNF71, ZNF718, ZNF784, ZNF821, ZNHIT1, ZSCAN9, ZZZ3

Column: MCO2-5-e588-s001.xlsx-S25-FER_genes-metabolites-Table_S25_Positive_correlations_between_ferroptosis_genes_and_metabolites_based_on_graft_omics_data
Genes (8): ACSL5, MAP1LC3B, MAP1LC3B2, PRNP, SAT2, SLC3A2, SLC7A11, TF

Column: MCO2-5-e588-s001.xlsx-S25-FER_genes-metabolites-Unnamed_1; MCO2-5-e588-s001.xlsx-S26_FER_genes-TF-Unnamed_1
Genes (7): ACSL5, MAP1LC3B, MAP1LC3B2, PRNP, SAT2, SLC3A2, SLC7A11

Column: MCO2-5-e588-s001.xlsx-S26_FER_genes-TF-Table_S26_Positive_correlations_between_ferroptosis_genes_and_transcription_factors_in_grafts
Genes (55): AEBP2, AFF1, ARID3C, ARID5B, ATF3, BATF, BCL11B, BCL6B, CARF, CBFB, CEBPG, CSRNP1, DDIT3, ERG, ETS1, ETV4, FOXK2, GLI1, GTF2IRD1, HES1, HIF1A, HNF4A, LEF1, MAFK, MLXIP, MSC, MYCL, NFYC, NR1I2, NR1I3, RBPJ, SNAI2, SOX4, SOX6, SP1, SRF, TCF3, TEAD4, TULP3, ZFP69B, ZFP92, ZNF146, ZNF160, ZNF275, ZNF277, ZNF341, ZNF345, ZNF396, ZNF483, ZNF561, ZNF575, ZNF71, ZNF718, ZNF784, ZNF821

Column: MCO2-5-e588-s001.xlsx-S27-PER_gene-TF-Table_S27_Positive_correlations_between_peroxisome_genes_and_transcription_factors_in_grafts
Genes (34): AEBP2, AFF1, ARID3C, ARID5B, BATF, BCL6B, CEBPG, CSRNP1, DDIT3, ERG, ETV4, FOXK2, HES1, HIF1A, HNF4A, MAFK, MLXIP, MSC, MYCL, NFYC, NR1I2, NR1I3, RBPJ, SNAI2, SOX4, SRF, TEAD4, TULP3, ZFP92, ZNF277, ZNF345, ZNF71, ZNF784, ZNF821

Column: MCO2-5-e588-s001.xlsx-S27-PER_gene-TF-Unnamed_1
Genes (5): CAT, EPHX2, GSTK1, PEX5, SOD1

Column: MCO2-5-e588-s001.xlsx-S29-miR_target-pathway_gene-Unnamed_2; MCO2-5-e588-s001.xlsx-S29-miR_target-pathway_gene-Unnamed_3
Genes (5): HIF1A, HNF4A, PEX14, PEX5, TF

Column: MCO2-5-e588-s001.xlsx-S31-DEGs_in_validation_cohort-Table_S35_Differentially_expressed_genes_associated_with_MaS-related_GF_in_validation_cohort
Genes (995): AADAT, AAGAB, AAMDC, AASS, ABCA3, ABCA6, ABCB11, ABCB4, ABCC2, ABCC5, ABHD10, ABHD14B, ABHD15, ABRACL, ABTB3, ACAD10, ACAD11, ACADL, ACADSB, ACAT1, ACBD3, ACMSD, ACOX2, ACSF2, ACSL6, ACSM1, ACSM2A, ACSM2B, ACSM3, ACSM5, ACY3, ADAMTS3, ADAMTSL5, ADGRA3, ADH4, ADH6, ADHFE1, ADM2, ADORA2A, AFM, AGMO, AJUBA, AKAP17A, AKR1C4, AKR1D1, AKR7A3, AKTIP, ALAS1, ALB, ALDH18A1, ALDH1A1, ALDH1L1, ALDH2, ALDH5A1, ALDH6A1, ALDH7A1, ALDH9A1, ALG2, AMBP, AMT, AMY2B, ANGPTL8, ANKRD12, ANO1, ANO5, ANXA5, AP3D1, AP3M2, AP4S1, APBA1, APOA1, APOA4, APOC1, APOC3, APOC4, APOM, APP, ARCN1, ARF1, ARF4, ARF6, ARFGAP2, ARFGEF3, ARG1, ARHGEF12, ARHGEF16, ARL10, ARMCX3, ARMCX6, ARSL, ART4, ASB13, ASCC3, ASL, ASMTL, ASPDH, ASS1, ATAT1, ATF5, ATG7, ATL3, ATP1A1, ATP2B4, B3GALT9, B3GAT1, B3GNT9, BAIAP3, BBOX1, BCAR1, BCKDHB, BCL2L13, BEX3, BHMT, BHMT2, BLMH, BLOC1S1, BMAL2, BPHL, BTBD10, C17orf100, C19orf25, C1orf115, C1orf198, C1orf21, C1orf53, C3orf62, C4BPB, C9orf40, CA13, CA14, CA2, CACNA1D, CACNB4, CACUL1, CALCA, CALHM2, CALHM6, CALML4, CALR, CALU, CAMK1D, CAMKK2, CANX, CARMIL3, CAT, CCDC150, CCDC159, CCDC50, CCDC91, CCL16, CCL20, CCNB1IP1, CCS, CCT5, CD151, CD24, CD4, CD40LG, CD59, CDC42BPA, CDC42EP1, CDC50B, CDC6, CDH23, CDK13, CDK18, CDK2AP1, CDK2AP2, CDK5RAP2, CDK5RAP3, CEBPG, CEP104, CEP112, CEP19, CEP78, CERS2, CES4A, CFAP20DC, CFAP97, CFP, CGGBP1, CGREF1, CHN2, CIRBP, CISD2, CKAP4, CLCN5, CLDN14, CLDN2, CLGN, CLIP2, CLNS1A, CLYBL, CMBL, CMPK1, CNGA1, CNOT3, COL26A1, COPB2, COPG1, COQ3, COQ4, COQ8A, COX18, CPN1, CREB3, CREB3L3, CRK, CRP, CRY2, CRYL1, CTNNA3, CTNNBIP1, CTNS, CTSD, CTSO, CUX2, CXCL13, CYB5R3, CYGB, CYLD, CYP17A1, CYP1A2, CYP1B1, CYP21A2, CYP2A6, CYP2B6, CYP2C8, CYP2C9, CYP39A1, CYP3A4, CYP3A43, CYP4A11, CYP4F12, CYP4F2, CYP4F3, CYP4X1, CYP7B1, DAAM2, DCAF11, DCXR, DDC, DECR1, DENND2D, DERL1, DESI1, DGKG, DGLUCY, DHRS1, DHRS12, DHRS13, DHRS4, DHRS4L2, DHTKD1, DHX58, DIXDC1, DMAC2L, DMGDH, DNAH1, DNAJB11, DNAJC19, DNAJC3, DOCK6, DPAGT1, DRAM1, DSG1, DUSP23, DUSP3, E2F5, EAPP, EBPL, ECHDC2, ECI2, ECT2, EDEM3, EEF1E1, EFNA2, EIF2AK3, EIF3F, EIF4G3, ELK4, ELOVL1, ELP1, ELP2, EMP2, ENOPH1, ENTPD6, ENTPD7, ENTREP3, EPB41L4B, EPDR1, EPHB3, EPHB4, ERGIC1, ERMARD, ERP44, ERRFI1, ETHE1, ETNK1, ETNK2, F12, FABP4, FAM107A, FAM114A1, FAM135A, FAM149A, FAM222A, FAM229B, FARP1, FAXDC2, FBLN7, FBXO21, FBXO25, FBXO4, FBXO44, FBXO7, FCGRT, FETUB, FGF21, FICD, FIGNL1, FKBP11, FKBP5, FLOT1, FMO3, FMO5, FNBP1L, FNDC3B, FOLH1, FOXO1, FOXO3, FSD1L, FTCD, FTCDNL1, FURIN, FXYD1, FZD3, G0S2, GALNT2, GAMT, GAS2L3, GATM, GBE1, GCDH, GCLC, GCLM, GDE1, GFPT1, GGT1, GIPC2, GK, GLA, GLOD5, GLS2, GLUL, GLYAT, GLYCTK, GMPR, GNB5, GNE, GNG7, GNMT, GOLGA5, GOLM1, GOLM2, GOLPH3, GOLT1B, GORAB, GPLD1, GPR153, GPR174, GPRIN1, GPT, GPX4, GRAMD1A, GRAMD1C, GRHL1, GRHPR, GSKIP, GSPT1, GSTA1, GSTA4, GSTK1, GSTM4, GSTO1, GSTZ1, GTF2H5, GUSB, GYS2, H1-0, H2BC4, H3-3B, HAAO, HAO1, HAO2, HARS2, HAUS4, HDAC6, HDAC8, HDLBP, HDX, HEPACAM, HEPN1, HGFAC, HIF1A, HINT3, HJV, HLF, HM13, HMGCS2, HMGN2, HOGA1, HOMER2, HORMAD2, HPD, HPRT1, HPS5, HSD11B1, HSD17B10, HSD17B11, HSD17B8, HSDL1, HSP90B1, HSPA13, HSPA5, HTRA1, HYAL1, HYOU1, IARS1, IDNK, IDO2, IFI35, IFIT3, IFITM2, IFITM3, IGFBP2, IGFBP4, IGSF9, IKBIP, IL27, IL32, IL6R, INHBA, INHBE, INSIG1, INTS6, IRS1, ITGA1, ITGA5, ITGAV, ITGB1, ITPKA, ITPRIPL2, IVD, IYD, IZUMO4, KCNK3, KCNK5, KCNMA1, KCNMB3, KCTD13, KCTD18, KDELR2, KDELR3, KIAA1191, KIFC3, KLC2, KLC4, KLF13, KLF9, KLHDC9, KLHL25, KLHL29, KLHL5, KMO, KPNA4, KREMEN1, KYAT3, LARP6, LBP, LDHA, LDHD, LDLRAD4, LEMD2, LETMD1, LGSN, LHPP, LIAS, LIMA1, LIME1, LMAN1, LPA, LPCAT3, LPGAT1, LRG1, LRIG3, LRRC59, LRRC75B, LTAP1, LTBR, LYRM9, LYSMD3, LYSMD4, MAML3, MAN1A1, MAN1C1, MAN2A2, MANF, MAOA, MAP1LC3A, MAP4K4, MAPRE3, MAT1A, MAT2B, MCCC2, MCEE, MCEMP1, MCRIP1, MDH2, MDP1, MEST, MEX3A, MEX3C, MFSD6, MGMT, MID2, MINPP1, MLH3, MLLT3, MMD, MME, MMP24OS, MOB3B, MORN4, MPC1, MPV17L2, MPZL1, MR1, MRTFB, MSN, MT1E, MT1M, MT1X, MTCL1, MTHFD1L, MTRR, MTSS2, MYCL, MYL5, MYLK, MYO16, MYO1E, N4BP2L1, NAA20, NAT9, NBPF14, NCKAP5, NDNF, NDUFA10, NEB, NECAB2, NEK3, NEU1, NEU3, NFKBIB, NHERF1, NIPA1, NIPSNAP3A, NIT1, NIT2, NLRX1, NOMO1, NOMO2, NOP53, NOTCH2NLA, NOTCH2NLC, NPC1, NPHP4, NPIPB13, NPTX2, NR1H4, NR1I2, NR1I3, NRDC, NSD2, NSMCE4A, NSUN7, NT5DC1, NUBPL, NUCB1, NUDT16, NUDT6, NUP62, NUPR1, NUTM2D, OGDHL, OPLAH, OSGIN2, OSMR, OTC, OXER1, OXNAD1, P4HB, PACC1, PACSIN2, PAK4, PAPOLA, PAPSS1, PATZ1, PCBD2, PCBP1, PCCB, PCGF2, PCK2, PCTP, PDCD1LG2, PDE7B, PDGFC, PDIA3, PDIA4, PDK4, PDLIM2, PECR, PER1, PFKFB1, PGAP3, PGK1, PGLYRP2, PHLPP1, PIGB, PIK3AP1, PIK3IP1, PITPNM3, PKHD1, PLA2G12B, PLA2G2A, PLBD2, PLEKHA8, PLG, PLGRKT, PLIN2, PLOD1, PLOD2, PLOD3, PLP2, PLPPR2, PLS3, PMEL, PNPLA7, POFUT2, POLR2J2, POLR3C, POLR3GL, PON2, PON3, PORCN, PPIB, PPIL1, PPP1R1C, PPP6R2, PRAF2, PRAP1, PRDX6, PREB, PREPL, PRKAA2, PRKAB2, PRKCE, PROC, PRR15L, PRRC1, PSD3, PSD4, PTGFR, PTGFRN, PTGR3, PTK2B, PTPN9, PWWP3A, PXDC1, PXK, PXMP2, PYCR1, QDPR, RAB12, RAB15, RAB1A, RAB27A, RAB29, RAB4A, RAB6A, RABAC1, RABL2A, RAF1, RALBP1, RANBP10, RAP1GAP, RAP2A, RASD1, RASGEF1B, RASGRP3, RASL10B, RBCK1, RBM19, RCL1, RDH5, REPS1, RESF1, REX1BD, RHOB, RIMS3, RMDN1, RNF125, RPN1, RPS29, RTN3, RTN4, RTN4RL2, RUFY1, SACK1F, SACK1G, SANBR, SARDH, SASS6, SCG5, SCRN2, SCUBE1, SEC14L2, SEC14L3, SEC16B, SEC23A, SEC24A, SEC24D, SEC31A, SEC61A1, SEL1L, SELENBP1, SEMA4G, SEMA6C, SEPTIN4, SERINC2, SERPINA10, SERPINA4, SERPINC1, SERPIND1, SESN1, SFXN2, SGTB, SH3RF2, SHC1, SHROOM3, SIRT2, SIRT3, SKAP1, SLC10A1, SLC12A4, SLC12A8, SLC15A1, SLC15A2, SLC16A2, SLC16A4, SLC1A4, SLC20A2, SLC22A1, SLC23A1, SLC24A1, SLC25A1, SLC25A15, SLC25A16, SLC25A19, SLC26A1, SLC26A2, SLC27A3, SLC27A5, SLC29A4, SLC2A13, SLC2A9, SLC30A7, SLC33A1, SLC35C1, SLC37A4, SLC38A1, SLC38A12, SLC38A3, SLC39A1, SLC39A14, SLC39A5, SLC39A7, SLC41A1, SLC43A3, SLC4A2, SLC5A3, SLC5A6, SLC5A9, SLC67A2, SLC6A13, SLC6A9, SLC7A6, SLC7A9, SLCO2B1, SMAD1, SMAD3, SMAP2, SMARCA5, SMARCD2, SMC4, SMCO3, SMG5, SMIM14, SMIM19, SNAI2, SNAPC3, SND1, SNX16, SOAT2, SOCS4, SOD1, SORD, SOX4, SPATA20, SPECC1L, SPINK1, SPP1, SPP2, SPRYD3, SPTBN1, SRPRB, ST3GAL1, ST3GAL3, ST6GAL1, ST6GALNAC6, STAU1, STEAP1, STK17A, STK38, STT3A, STT3B, STXBP1, SUCO, SUGCT, SUGP2, SULT1A1, SULT1A2, SURF4, SUSD3, SUSD4, SYNE2, SYNJ2, SYPL2, TAGLN2, TANC2, TAT, TATDN3, TBC1D2B, TCAF2, TCN2, TCP1, TCP10L, TCTN1, TDO2, TEAD2, TEAD4, TEF, TFDP2, TFG, TFIP11, TGFBR3L, TGM2, THAP1, THAP2, THY1, TIMP3, TKFC, TLCD4-RWDD3, TLR5, TM4SF4, TM4SF5, TM7SF2, TM7SF3, TM9SF3, TMED5, TMEM100, TMEM123, TMEM138, TMEM143, TMEM14A, TMEM14B, TMEM150C, TMEM154, TMEM184B, TMEM205, TMEM238L, TMEM250, TMEM254, TMEM256, TMEM263, TMEM33, TMEM74, TMEM86B, TMEM87B, TMPRSS6, TMT1A, TMTC2, TNFSF10, TNFSF4, TNS2, TOB1, TOB2, TOMM20, TOMM40L, TOMM7, TOR1AIP1, TOR1B, TP53BP1, TPCN2, TPD52, TPST2, TRABD2B, TRIM31, TRIM36, TRIM47, TRIM8, TRIP10, TRNT1, TRO, TRPM8, TSKU, TSTD1, TTC36, TTPAL, TTR, TUBE1, TUT1, TWSG1, TXNDC11, TXNDC5, UBA6, UBE2E3, UBE2S, UFM1, UGT1A4, UGT1A9, UGT2B10, UGT2B11, UPB1, UPP2, UROC1, USB1, USH2A, USP18, USP30, VAMP3, VAMP5, VASP, VCAM1, VCAN, VIPR1, VLDLR, VSIG10, VSTM4, VWA1, WASF1, WDR1, WDR70, WNT5B, XK, XPNPEP3, XPOT, YAP1, YIF1B, YIPF1, YIPF6, YY2, ZBED1, ZBED3, ZBTB12, ZBTB38, ZC4H2, ZDHHC2, ZFAND5, ZFP1, ZFP37, ZFPM1, ZFR, ZHX3, ZNF134, ZNF143, ZNF18, ZNF248, ZNF286A, ZNF318, ZNF354A, ZNF362, ZNF486, ZSCAN32
